Paper: PMC8322147
Source: Rummagene, which extracts columns of genes from supplementary tables. Genes are given as human symbols even where the study used another organism, and not in the table's order.

Column: 41598_2021_Article_94419.nxml--Unnamed_0
Caption: Four independent rhesus iPSC lines, named DPZ_iRhpb#**1**  Percentage of similarity between marmoset and rhesus macaque reprogramming factors on the cDNA and the protein level. Values are based on for the following sequences: SOX2 (ENSCJAG00000008401; ENSMMUG00000046147), OCT4A (ENSCJAG00000019789; ENSMMUG00000015688), KLF4 (ENSCJAG00000016955; ENSMMUG00000006088), LIN28 (ENSCJAG00000009796; ENSMMUG00000044953), c-MYC (ENSCJAG00000012620; ENSMMUG00000014601), and NANOG (ENSCJAG00000018999; ENSMMUG00000032158)SOX2OCT4KLF4LIN28c-MYCNANOG
Genes (5): POU5F1, LIN28A, SOX2, KLF4, NANOG
